Paper: PMC7026258
Source: Rummagene, which extracts columns of genes from supplementary tables. Genes are given as human symbols even where the study used another organism, and not in the table's order.

Column: Data_Sheet_1.docx-1-Target
Caption: performed on the seventh day of culture with harvested cells using the described antibodies (**Supplementary Table 1**)  Click here for additional data file
Genes (5): IDO1 IDO2 IL10 SRC SYK
